Paper: PMC6433783
Source: Rummagene, which extracts columns of genes from supplementary tables. Genes are given as human symbols even where the study used another organism, and not in the table's order.

Column: fonc-09-00148.nxml--Ito_et_al_45
Caption: **Table 3**  High-throughput studies of mRNA expression63Illumina, HumanHT-12 v4 Expression BeadChipLeave one out cross validationIn DFS ≤ 1 year: 0%In DFS > 3 year: 0%CASS4CLRN3COX6A1ERN1G3BP2ITGB5JARID1AKIAA0319RAD9ARPUSD1ULBP2
Genes (15): ECD, RPS24, LRRC42, CKS2, FGFBP1, BAG3, SLC28A3, RNF135, CHN2, TIMM23, PLCB4, RAD23B, PCBD1, ZNF827, CDK13

Column: fonc-09-00148.nxml--Snoeren_et_al_46
Genes (16): PARN, MYNN, CEP104, OR5P2, OTUD5, PRRC2A, FAM174B, GPR143, ITSN1, C6orf141, ZNF134, MAPKAPK2, FRMD6, RIPK4, CPLX1, CCDC85A

Column: fonc-09-00148.nxml--Snoeren_et_al_49
Genes (14): ACOT13, SMYD2, SERPINB5, GDF15, BNIP3, COLEC11, ASAP2, SKA3, FYTTD1, LYPLAL1, ARL6IP5, AMPD1, GTF3C3, LAPTM4A

Column: fonc-09-00148.nxml--Balachandran_et_al_48
Genes (18): RAD23B, FGFBP1, CES2, LRRC42, DKK1, HOXC6, RPS24, SERPINB1, REG4, RBBP8, LRP8, PLCB4, NUP62CL, RNF135, PLA2G2A, SMIM24, DNAJC12, ODC1

Column: fonc-09-00148.nxml--Van_der_Stok_et_al_47
Genes (10): ITGB5, ULBP2, CLRN3, G3BP2, COX6A1, CASS4, ERN1, RAD9A, KIAA0319, RPUSD1
